Paper: PMC12020095 (part 4 of 4)
Source: Rummagene, which extracts columns of genes from supplementary tables. Genes are given as human symbols even where the study used another organism, and not in the table's order.

Column: 12931_2025_3238_MOESM1_ESM.xlsx-Supplementary_Data_28-Supplementary_Data_28_Primer_sequences_used_in_the_manuscript
Genes (11): SPAG17, DNAH11, TTLL6, TIMP4, RFX3, SPAG16, GAPDH, DNAAF1, CFAP44, HYDIN, CFAP65
